Paper: PMC8342165
Gene lists read by software from the paper's tables and supplementary files (Rummagene). Names were converted to human gene symbols, whatever the organism studied; row order is not kept.

Column: OMCL2021-8460355.nxml--Name
Caption: derived from S. aureus-infected and noninfected MAC-T cells were shown in Figure 4(a) and **Table 5**  Differentially expressed genes in exosomes and KEGG enrichmentUpUBE2G2ZMAT3CCNT2C1DARHGAP5TAOK1GALNT1CD2APHNRNPMDownDSG1NTNG2NR1H3CYP1A2MECOMRELNPLA2G4BGRIN2APRKDC
Genes (9): BRSK2, CCNT2, CFAP54, CLCN2, FAT3, LCOR, PRKDC, SFMBT1, SLF2

Column: OMCL2021-8460355.nxml--Gene
Genes (18): ARHGAP5, C1D, CCNT2, CD2AP, CYP1A2, DSG1, GALNT1, GRIN2A, HNRNPM, MECOM, NR1H3, NTNG2, PLA2G4B, PRKDC, RELN, TAOK1, UBE2G2, ZMAT3
